Paper: PMC6102098
Source: Rummagene, which extracts columns of genes from supplementary tables. Genes are given as human symbols even where the study used another organism, and not in the table's order.

Column: v1.xml-Table_2-Gene_symbol
Genes (18): FTH1 PRG4 CLU C1QC TMSB10 SPARC CTSB VIM S100A6 COL3A1 DCN COL1A1 UBC COL1A2 CST3 MGP FN1 FTL

Column: v1.xml-Table_3-Gene_symbol
Genes (14): MYH2 NPY5R SMPX MYOZ1 LUZP2 CDHR5 MYL1 VIT MED14 MMP13 XIRP2 MYOT MYBPC1 ACTA1

Column: v1.xml-Table_4-Gene_symbol
Genes (16): FGF7 ARHGAP28 EFR3A PLXDC1 RUNX2 VMP1 R3HDM1 TFPI SHOX2 KIAA1217 GATM ITGA8 LEF1 PCOLCE PCDH17 ATRAID
